Paper: PMC10632395
Gene lists read by software from the paper's tables and supplementary files (Rummagene). Names were converted to human gene symbols, whatever the organism studied; row order is not kept.

Column: 41598_2023_45410_MOESM4_ESM.xlsx-S5_Identified_Genes-Unnamed_1
Caption: count of samples predicted in ODFSP in each cohort was displayed in Data Supplement **S3**  Supplementary Information 4
Genes (191): DCP2 PABPC1 ZNF184 CDC50B BTN2A2 PRR5L PHKG2 CREB3 IRF2BP1 RNF44 GMEB2 TCF15 EML2 FAM222B DHX35 DGLUCY RBP1 GMPR DAP MTHFS PSMC4 XRCC4 MAST4 GRWD1 ARL6IP5 SLC7A11 OR3A1 DHX34 EFNA1 TBP SMG5 CLK2 PDP1 NDUFC2 MARK4 HHLA2 KCNG1 FAH PNPLA4 HIRIP3 H2BC10 HLA-DOA CWC25 BTN3A1 ERBB2 APMAP AADAC ZNF76 SPRY2 ADA MAPT PCK2 GEMIN8 GAGE1 ZNF611 MBNL3 BLCAP GTF2F2 H2BC6 EDNRB PGAP3 DMPK GAD1 GSTZ1 UTP6 ATP1A3 CLTCL1 MUC4 RGS19 H2AC4 TRIM27 ZNF331 ZNF574 CCNF ACOT13 SH3TC2 ANKRD46 TTPAL WARS1 MTRF1 EFL1 CAMK2G ACVR2A CUL4B STK16 TGIF2 SASH1 ACTR5 CEMP1 FAM8A1 DLGAP4 UBD ZFR CD27 GALNT6 KPNA3 RAB4B TNFSF11 MATN2 CUTA LRRC31 USH1C TRIM13 DMC1 LEF1 H3C6 MIOS KRT4 CASC3 APC SLC1A4 ADA2 WIPF2 HIF3A HLCS AKT2 HYAL2 GJB1 ICOS SAYSD1 HLA-DMB SAMD4B KMT2B MGRN1 GRB7 COMMD4 HLA-DOB MED25 CDH16 LTBP1 HSPBAP1 ALDH5A1 MRPS31 STRN4 BCL7C NOTCH4 TTC31 RTN3 BMPR2 ZHX3 CSRP1 HIGD1B ZC3H4 DMWD YTHDC2 ANXA4 PHF20 PAK4 PIGP FJX1 KRT13 ZFP36 H2AC17 BSCL2 ELMO2 STK4 CLEC11A PHLDA3 NAB1 CTNNBL1 CXCL13 H4C8 DMAC2 PTPN1 SUPT5H IL2 FBXL18 RPL23 PLXNA1 SLC25A30 SHMT2 DNAJC4 DBF4B WWOX NUFIP1 FLOT1 HSPA1L NLK AAR2 ID4 ITPKC H2BC17 B4GALT5 NEK3 ETV4 TMX4 GEMIN7 SPAG5 CALB1 CXCL9 TCP11

Column: 41598_2023_45410_MOESM4_ESM.xlsx-S5_Identified_Genes-Unnamed_4
Caption: count of samples predicted in ODFSP in each cohort was displayed in Data Supplement **S3**  Supplementary Information 4
Genes (876): SEPTIN14 ARSD PLEKHO1 HERC3 GPT2 HDLBP PDE3A MAPKAPK5 CKM PEPD FH IL17RD MCTP2 EDA LCN12 IRF2BP1 DDAH1 SLC35D4 CLIP2 DTWD1 GBX2 HLCS INTS4 COTL1 PDPK1 AKT1 APTX ERCC2 C2 CHD1 MATN4 LGR6 CLCN6 MSX1 FOXI1 RIPOR2 HIRIP3 ALDH5A1 NLRP12 NCOA2 JDP2 PLEKHJ1 MRAP FBXO30 PEX5L TMEM74B CCIN ENOPH1 CIART NT5DC1 NFYC OSCAR CMTM2 ATG12 MCUR1 BACH1 LHFPL4 MICU2 CHRAC1 DIS3L GRM8 MIGA1 NFKBID FEM1A PRR5L DMXL2 PDE7B NEK3 FIG4 KLF4 NUB1 FAM133A BDH2 PGAM1 CRABP1 CAPN13 ADGRD1 ADSS1 MSH6 CHST9 ADCK5 NHERF4 MYORG COPB2 BTG3 H2AZ1 BLTP3A AASDHPPT MAD1L1 FBXO9 SPON2 DLGAP1 EPHA2 CYP4X1 PADI2 DRD4 DMKN FOXO1 MYO1E CARS2 PCSK1 CCDC106 EFHD2 GABRA3 PPIP5K2 ARAP2 CPAP CEP350 GLB1L2 HS3ST3A1 NOC3L AHR WASHC4 OSBPL11 BATF2 C21orf58 TCIM DNAAF5 CA6 CEP120 ADH6 GPALPP1 OPN3 KRT6B FOSB PHF11 LY6D CCDC117 GJA8 PER1 DTD1 MORC1 NR1D2 RFLNA LPAR3 C1QL1 RPS6KA2 PAFAH1B2 MATN3 AUNIP CEP164 NAT9 CDK5R2 GLIPR2 NIPAL2 FOXJ2 GPD2 MRPS2 BACE1 HOXA5 EPB41L2 MLANA KDM5B AK2 CXCL12 HOXA7 DAGLB FGF11 CALML3 IPMK BNIP2 MRPS26 AP3S2 HUNK KLK4 CNOT2 CCDC82 CAMK2G ARPP21 ISOC1 DNAJB6 KLK8 METTL8 SUGCT KIF12 FZD4 CWF19L2 PIK3CD MICAL1 CYB5D2 CLPS CYB561D1 ERG GOSR2 PCID2 KPNA3 EXO5 AGO4 MAP1LC3A ANKRD49 CABCOCO1 BLMH HKDC1 BUD13 IREB2 BMP6 CHORDC1 DBP WAPL ENTPD3 CDK19 JRKL PCDH8 OTOGL TMEM8B ACSF2 FAM90A1 NOP10 PAK1 PJA1 BTN1A1 BCAT2 CXCR4 C1QTNF3 HOXC5 AIDA DFFA CST9 COPG2 AKR7A2 HM13 GMPR CPT1C DLX4 PARP2 GALNT8 MORF4L1 CYP4Z1 MAGEA11 CHCHD1 ZFP36L1 FCGRT GAB2 L3MBTL1 PLA2G7 MAP1A CDC42EP2 DMP1 IL13RA2 DNM1 CRLS1 CLHC1 PI3 MKRN3 CCDC38 CPSF1 PDE6G DICER1 NABP1 GLDN EXOSC8 PAAF1 PDE1B ARMC9 CALB2 CASP7 FAM171B A2M MDC1 NPNT ASCL1 ARL17A IL18BP PICALM KCTD1 IL20 GBP5 JMY INPP5E ALG8 CMTR1 MAD2L1 GGPS1 MRO ARHGEF9 ANO7 MYRF MRPL1 CANX GOLGA8A MAP3K21 BBC3 MTMR2 BTN3A3 CST2 NRN1 DRP2 NGFR PCNX2 PCBP4 MAMDC4 SERTM1 ATP1A3 LATS2 CSTB MED17 IL27RA HOXA9 RCL1 JAKMIP2 MOV10L1 NUDT9 FBXL6 PLCB2 CDK10 ABRAXAS2 NPM3 GPR27 CLNS1A KLHL8 PI16 RIGI FES NR1H2 ACSS2 DHTKD1 B4GAT1 EGF BMP3 IRF3 GRIA4 HPS1 KLHL22 NFIB NCKAP1 GJB1 NBEAL1 ATP6V0A4 MMS19 BOK APOBEC3F CRACR2A KNL1 ARF3 ADCY8 CSTF2 CYFIP2 BTAF1 AVPR2 FXYD5 ITPA CDH12 PLAUR KDM4D PHGDH EXOSC3 ITGA10 FXYD2 SLC60A2 BMI1 DPAGT1 FBXO44 MAP3K2 ID1 CEACAM21 MIIP CELF4 KPTN PLAA DUSP1 GHITM IPO13 PWWP3B FBXL20 EFHD1 CLDN5 GUCD1 CCNDBP1 KCNK6 ADCK2 AOX1 CCDC54 FAM91A1 PDZD2 CEP135 DNAJB14 KCNJ1 TPRA1 CHRM5 CNDP1 FAM178B CEP55 PHF10 PFDN5 GNAZ MAP3K7 ASPA AUP1 ARRB2 ABCC4 ARRDC3 GSTZ1 POGLUT3 FOXA3 BICC1 MAGEE2 GLYCTK DDX60 MAPK8IP3 PCK1 CDYL2 C3orf22 NRP2 PEX14 DEPTOR INTU RMC1 GSDMD CREB3 GRAP2 APMAP FAM120B HSPBAP1 KCTD3 CTRC NPAP1 LAD1 UNC119 GLTP CAMK2N2 BAX CYTL1 HOXA2 BCL2L14 FOXN4 FDXR AARS1 ANKLE1 CRHR1 PLCH1 ABHD13 EBAG9 ASB8 N4BP1 COMMD3 PLEC HINT2 ASIP PACC1 HTRA3 GREM1 ASNS PDZD8 CROT CUL4A EPHX3 MPO THEMIS2 LHFPL1 ERMN LRRC28 ADD3 FAM181B GGT7 CACNA2D1 CSK ADGRF3 CAPN11 CPLX1 NFX1 AFDN CORO6 CACNA1C NLRP4 EIF4E MVK CLEC4F MOGS C5orf46 PDE5A GNA13 UBALD2 NARF HDAC1 H2AC6 HP1BP3 ZGRF1 EI24 MRE11 NUP155 JOSD2 MATN2 EIF3D GPR132 JAG1 CCL21 CRLF3 ID2 FAF2 CBL GRIN2C KIF20B MYO3B CNTN5 FCHO2 CHFR ALDOC CA11 BCAT1 KCNJ12 GLIS3 ALDH16A1 C1orf115 GRINA PLPPR3 ENTREP1 MPV17L RUSF1 AQP4 GALNT7 KRT19 AP1S1 GPSM2 KIRREL3 APOH FADS1 ANKRD10 EEIG2 MFSD6 NAA25 KRT14 DUSP12 ARL2BP ATOSB PLP2 FLT3 JMJD1C NRBF2 CD109 LYL1 MINPP1 COL4A4 NQO1 COPS4 PGLYRP1 IL12RB2 OXT CASQ2 IGSF10 PCBP3 CDKN1A CH25H ADAMTS1 ASGR2 DCAF5 IRS2 TLNRD1 DPM1 ABHD18 NRM HYOU1 CCDC47 AADAC FOXRED1 CDC20B GPC5 PKN3 MORC4 IGF1 CABIN1 ACE2 HGD PGC PABPC5 MPST ITGA2B AKAP10 PMPCB ABCD4 HSF1 AZIN2 CACNA2D4 B3GNT8 EXT1 CEP57 CNTLN CALHM2 PIR PLAC8 PLAAT5 PITX3 BLOC1S6 CARD6 NALCN NUMBL HNRNPDL ADI1 IL6R PKLR METRNL EXPH5 LAMP5 DENR LATS1 GPR3 GALE PLEK2 ALKBH8 CD300C CNTNAP2 GRHL2 CASP2 DERL1 KBTBD3 AKTIP EARS2 DDIT4 FOXR1 CDK8 CARD14 DGKZ IL1A PDC ITFG1 DNAJA1 MUL1 NLK LAMP3 CDC5L CAAP1 FTSJ1 BAALC SACK1C CAPN5 LRTOMT LRRK1 ABCA12 HAL KCNN3 ELAPOR1 PDIA4 AGMAT HOXA6 CCDC89 MLLT1 ARHGEF7 EIF4G3 EIF2B1 PDE8A CCDC42 CREB3L2 KCNC3 CYREN ARGLU1 LINGO1 FRAT2 CD207 GORASP1 HSF2BP CST6 PANX1 ATP2B2 A2ML1 BCL2L12 GABARAP ANKRD29 CCNH FUT1 KLHL21 MPC1 DGAT1 ANKRD13A AVPI1 ERRFI1 GEMIN7 GORASP2 NOSIP FARP2 MYOZ2 GABPB1 NPR3 LONRF2 CCND1 GLUD1 NEIL1 PHC2 GRIK1 BFSP2 PLTP ANKRD53 TAPBPL MIER2 LIG4 IFNAR2 IGSF3 CD101 MTRF1L H1-5 GNL3 BRPF3 NRGN KCTD14 CDHR1 NF2 DSE EIF2D CADM1 CCNG2 NGRN OAS3 FBXO2 ICA1 APBA1 MAGT1 DNAJB7 UNC79 DAND5 SSUH2 IER5 ESM1 CEBPB CAPZB CCDC110 CDH22 ING1 CEP83 GCK COG3 ITLN1 CKMT2 ANXA11 SIRAL2 GFRA2 FRMPD1 SPATA32 CELSR2 CARMIL1 AKAP11 AMIGO3 NFKBIA APPL2 NKX2-5 ANKRD42 MAPK8 KCNJ15 GPRC5B ARID1B CCDC127 NIBAN3 CUL1 ILDR1 GINM1 CSTPP1 ENHO CSF3 QNG1 LONP2 MYOM3 OAS2 MRPS27 C8orf33 GDF15 GALK1 PDCD2 EMSY IP6K2 GPR63 ABHD17B OPLAH CA2 RPS6KA1 ADNP2 CEP89 C21orf91 FOXO3 CTNNA3 DSPP ANKRD55 MXD1 BKGD FSD1 LDLRAD3 GEM CCDC126 ITLN2 CHST5 CAMK1G DPP6 FNDC5 MTMR10 MPZ BCL9L DYRK1B FUCA1 FXYD6 MYO1H CCKBR BBOX1 ITFG2 EMILIN2 EXOSC1 AREG OAZ3 DZIP1L NPAT MPZL2 CSNK1G3 CORO1C MRS2 CDON CSPG5 IL31RA GCC1 BICRAL GPR137 APBB3 KCNQ4 ITCH C12orf42 FAM76B GRHPR GSDME CUL5 H2BC21 MYH7B CENATAC PDIA2 LYPLA2 DUOX1 CLCC1 PIGO CTNNA2 PDS5B DUSP19 PARP10 LYVE1 IZUMO4 NFYA NOVA2 VWA8 PCOLCE2 PLOD1 MSN DCAF10 EML2 B3GNT4 LIMD2 IGFN1 GBP1 HIRA PLEKHA6 RIPOR3 BPIFB3 TBCK CHODL HSD17B7 MDM2 LRFN5 HRG AFAP1L1 OXGR1 EIF3I GUCY1B1 DAP CHRM1 NLGN1 PCDH7 MAP3K13 CSRP2 IMPG1 TVP23C PDIA6 DSC1 HSPA12B LYPD5 BANF2 SLC52A2 NLRX1 LPCAT1 COX6B2 MFAP2 CCDC28B CADPS2 MSANTD4 CHST7 ATAD1

Column: 41598_2023_45410_MOESM4_ESM.xlsx-S5_Identified_Genes-Unnamed_7
Caption: count of samples predicted in ODFSP in each cohort was displayed in Data Supplement **S3**  Supplementary Information 4
Genes (175): HIRIP3 NEK3 BMI1 RCL1 GPR137 SLC60A2 CHORDC1 IRF3 APPL2 CYB5D2 FBXO44 CREB3 PRR5L AHR PAK1 C21orf91 ABHD18 SEPTIN14 BTG3 DNAJB14 GEM GALNT8 GPT2 DTWD1 GPRC5B CEBPB DAP CSPG5 CYREN CLDN5 NLRP4 FCGRT PDC B3GNT8 GORASP2 KCNJ12 NEIL1 PDIA4 CDC42EP2 EMSY MYORG CDC20B CHST9 ARRDC3 NFKBID IL12RB2 COTL1 FGF11 AADAC FOXJ2 PDCD2 IRS2 GALNT7 MORF4L1 PLOD1 FUCA1 CASP7 KCTD14 CSTF2 GLIPR2 DFFA CCDC42 DHTKD1 PLAAT5 IP6K2 GRIK1 CAPZB ATG12 INTS4 FXYD6 ESM1 SPON2 ATP1A3 LATS1 JRKL PCID2 IL27RA BACE1 CUL5 QNG1 MTMR2 A2ML1 EML2 CAMK2G PER1 HLCS GPR27 GRIN2C PAAF1 HDLBP JMJD1C CPT1C GBX2 ZFP36L1 C8orf33 FDXR LPAR3 PGC GUCY1B1 IL18BP CELSR2 C1orf115 CABCOCO1 LYVE1 LGR6 APMAP GAB2 PLCB2 CST9 ZGRF1 CHST7 HYOU1 NLGN1 LIMD2 NIBAN3 APBB3 OAZ3 BDH2 KLHL8 DMKN KCNC3 ATAD1 LAMP3 NPM3 MXD1 CARD6 NUB1 BCL2L14 MATN2 AP1S1 GRM8 GPC5 NPNT EI24 MINPP1 EXOSC8 PLEKHA6 KLHL21 CLCC1 HAL KCNN3 FZD4 ALDOC PI3 ALDH5A1 JDP2 WASHC4 EPB41L2 KPNA3 IRF2BP1 LRTOMT PLEK2 PDZD2 GJB1 KDM4D NLK PACC1 HSPBAP1 NIPAL2 GSTZ1 CEP57 CCIN KIRREL3 CDK19 AASDHPPT CSK EPHX3 HINT2 THEMIS2 GEMIN7 UBALD2 DERL1 EIF4G3 RPS6KA2 AK2
